Paper: PMC4978414
Gene lists read by software from the paper's tables and supplementary files (Rummagene). Names were converted to human gene symbols, whatever the organism studied; row order is not kept.

Column: pone.0160869.s006.xlsx-S6_Table-S6_Table_Communities_and_z-scores_of_nations_in_the_Eurasian_sub-network_in_2010
Caption: Notes: Full results available in **S6 Table**  Communities and z-scores of nations in the Eurasian sub-network in 2010.(XLSX)  Click here for additional data file
Genes (6): C2, C3, C4A, C5, C6, C7
